Gene lists read by software from the paper's tables and supplementary files (Rummagene). Names were converted to human gene symbols, whatever the organism studied; row order is not kept.

Genes (10): APC, EGFR, FGFR3, FLT3, HRAS, KDR, KIT, PDGFRA, SMARCB1, TP53
Column: ijo-48-03-0908.nxml--Gene
Caption: substitutions, 2 of which in the TP53 gene and one in the KDR gene (**Table III**)  Mutations of BxPc3 cell line as determined using next generation sequencing (cancer hotspot v2 amplicons)FGFR3PDGFRAKITKDRAPCEGFRHRASFLT3TP53SMARCB1

Paper: PMC4750538
